Gene lists read by software from the paper's tables and supplementary files (Rummagene). Names were converted to human gene symbols, whatever the organism studied; row order is not kept.

Genes (40): PLA2G2A, HAS1, UNC5D, SCRT1, RIMS2, FGF16, DES, PI15, APLP1, NAT16, SYT5, BRINP2, RTBDN, SCG3, H2BC3, SYN1, DCD, TEX19, VWC2L, NRSN1, ANKRD18B, LEP, ELAVL3, ELFN2, PRSS1, SRRM4, H4C3, C14orf180, KLK11, SMIM32, KLK3, SLITRK1, PPM1E, IP6K3, NRXN1, ATP1A3, KRT1, KCNH2, GATA4, KCNK3
Column: Table1.XLSX-diff_exp_genes-Only_Group_1_vs_3
Caption: Click here for additional data file

Genes (450): TRIML2, TMPRSS5, S100A7A, TAGLN3, PPP1R14C, CXCL5, MAPK4, TMSB15A, TMEM26, PRSS33, FAM9C, MMP7, KLHDC7A, MMP12, ULBP1, RBM46, PVALB, EN1, GABRG3, SLC15A1, CRYAB, SCRG1, IL22RA2, KCNH1, SLC39A12, FGF10, SERPINB2, PTX3, GHRH, KRT9, CRHR1, CTSV, RGR, HTR3A, PSAT1, TDRD12, CCL20, IL36RN, NCCRP1, CHODL, CXCL10, KRT79, MAPT, SYNPO2L, TFF1, RSPO2, IGSF23, G6PC2, UGT2B7, CLDN16, TMEM213, ACAN, SNORC, TAFA4, GAL, MDGA2, PDZK1, COL22A1, CCKBR, TUNAR, DLX5, STEAP1B, TMC3, PCDH8, CHI3L1, ERICH5, EMILIN3, PLA2G4E, KLK7, SLC2A14, PADI3, PRKAG3, NLRP7, COL9A1, TRIM15, GPR156, CLSTN2, SLC22A16, KCNS1, TMEM74, NIPAL4, BCL2A1, SPATA4, KLK6, FSD1, CDKN2A, ANXA8L1, SLC6A4, CAMKV, SOSTDC1, SMOC1, KRT16, UCHL1, ETV3L, PRSS12, KLK8, SLCO1A2, FERMT1, KRT3, ACTL8, AGTR1, LHFPL7, DEFB132, SBSN, GABBR2, LOXL4, VSTM5, BMPR1B, AWAT2, GDF5, TEX15, BLACAT1, GABRP, GJB3, KLHL34, CYP4A11, DKK1, CLDN10, MCCD1, CRLF1, COL19A1, DMRT1, S100G, MSLN, MUC16, KCNE5, WIF1, CASP14, OTOG, PNMA3, RFX4, CCL7, IL1R2, B3GNT5, FADS6, ZFP42, PTCHD1, STAC, IGFALS, ARL9, CHI3L2, RDH10, IL12RB2, OCA2, RAB6C, VGLL1, LMO1, FOXL2NB, CCNE1, PRSS3, MS4A8, SFRP1, NT5DC4, EPHX3, CENPW, SCEL, DMRTA2, BCL11A, ITPRID1, ALX1, CST9, OOEP, CAPN6, CLEC2L, KRT83, MMP20, SLC6A14, KCNK5, SCGB3A2, ANKRD30A, MIA, PEBP4, NCMAP, PNLDC1, SPMAP2L, OPRK1, SLC6A2, PGPEP1L, PHGR1, CST9L, STPG4, UCP1, GABRA5, KRT85, AFP, SLC6A15, CRISP2, SLC28A1, CXCL1, SMPX, COL11A2, DDN, KIF12, DSC3, S100A2, BARX1, GLYATL2, HOXD13, DSG3, DCDC1, RLBP1, CXCL6, DLX6, FBN3, GHRHR, EDAR, GABRE, TGM5, CCDC196, KCNG1, CA6, FAM3D, SPAG6, GRIA2, C1QL4, GP2, AMTN, RPRM, MELTF, PRR18, SERPINB5, ZP2, TPRG1, POTEI, RHCG, C6orf15, COL26A1, SERPINB7, KRT75, CHRDL2, DNER, FOXG1, TF, PGR, IRX6, POTEJ, S100B, MATN4, GSTA1, TMEFF1, PHGDH, CDH19, SPPL2C, VSTM2A, FOXC1, SCUBE2, S100A9, LCT, TLX1, SYT1, SLC26A9, DUSP9, KCNB2, NTSR1, STC2, KLK5, FCAMR, VXN, TTYH1, FTCD, NKX1-2, CCNA1, KRT81, KCNC2, MALRD1, BPI, NPY1R, KRT4, NPFFR1, FGFBP1, MGAM2, OLAH, NCAN, PSORS1C2, RAET1L, ANKRD1, ELF5, ZNF560, CYP27C1, KRT6A, KLHDC7B, SPHKAP, PPARGC1A, RNF222, LEMD1, TUBA3E, RARRES1, SOX8, ACOD1, HRK, LBP, SLURP1, DEFB1, SRARP, CST4, AQP5, ISL2, AGR3, CHRM3, GPR12, ZIC1, HPDL, QRFPR, PCARE, LPO, CBLN2, RHEX, ACE2, S100A8, ABCA13, BNC1, CRABP1, CST5, NOL4, ARL14, SLCO5A1, C10orf90, HORMAD1, SHC4, ART3, CMTM5, CPA4, TMEM171, A2ML1, KCNQ4, SLC22A31, NAT1, POLR2F, PROM1, COL9A3, NXNL2, IDO1, CCDC175, TPSG1, CLDN6, SERPINA6, ORM2, TRPM8, CA9, PLA2G4A, GJB6, CDCA7, FABP7, ROPN1, CWH43, PTPRT, NRTN, SLC30A10, SEC14L4, POU4F1, ALX3, ACP7, ECEL1, DLK1, DCHS2, PGBD5, ULBP3, SOX6, CALCB, KBTBD12, PADI2, LCN2, C4orf54, MARCO, SUN3, SRSF12, KRT6C, ROS1, LRP1B, NKX2-5, FOXL2, CSAG1, UPK1B, OLFM4, MOG, TAFA3, C4orf51, NLRP5, WNK4, C1QL2, ATP6V1C2, ANKRD30BL, BBOX1, POU5F1, HMSD, ORM1, LAMP3, CHST4, GFRA3, SERPINA11, ERBB4, TMCC2, IGF2BP3, SPIB, ALB, SIX3, ODAM, SULT1E1, SYT9, HRCT1, SLPI, PKP1, RASGEF1C, FOLR1, AKR1B15, ELOVL2, ACTG2, TMPRSS12, FDCSP, ANXA8, GLRA3, TAT, ROPN1B, KRT6B, CALB2, WNT6, FZD9, INA, PHF24, ANTXRL, GSDMC, ZIC4, KIR2DL4, CNGB1, ARSF, TNIP3, KRT222, LGR5, MT1H, CCL18, MOGAT1, HAPLN3, OXGR1, NANOGP8, IGF2BP2, STAC2, PI3, DACH1, DSG1, CYP2F1, SOX11, PGLYRP4, SLC1A6, NEK10, UGT8, CAPN8, IVL, ALKAL2, NR2E1, SH3GL3
Column: Table1.XLSX-diff_exp_genes-Group_1_vs_2_AND_Group_2_vs_3_NOT_Group_1_vs_3
Caption: Click here for additional data file

Genes (14): GJB7, OGDHL, TMEM178B, CELF4, DPYSL5, ARPP21, GNG4, HRH3, UNC80, DDC, COL2A1, FGG, NTSR2, TMEM151A
Column: Table1.XLSX-diff_exp_genes-Group_1_vs_2_AND_Group_1_vs_3_NOT_Group_2_vs_3
Caption: Click here for additional data file

Genes (51): CPLX2, SLC4A10, FAM135B, CGA, AMER3, MYT1, PCSK1, FCRLB, PHF21B, NDST4, CLCA2, CELF3, CSTL1, SYP, GRIA1, S100A7, ASCL1, PEX5L, TRH, LORICRIN, RUNDC3A, NSG2, SLIT1, CHRNB2, KCNC1, CLVS2, XKR7, NTS, CHGA, MUC2, GPR26, ZDHHC22, KCNJ3, ACTL6B, CYP2A6, LRTM2, MUCL1, CHRNA9, SLC8A2, ANK1, NELL1, SNAP25, CHGB, SEZ6L, INSM1, CSMD3, PXDNL, SEZ6, UNC13A, SVOP, VTN
Column: Table1.XLSX-diff_exp_genes-Group_2_vs_3_AND_Group_1_vs_3_NOT_Group_1_vs_2
Caption: Click here for additional data file

Genes (5): LY6D, KRT77, CPB1, UGT2B4, CDK5R2
Column: Table1.XLSX-diff_exp_genes-Group_1_vs_2_AND_Group_2_vs_3_AND_Group_1_vs_3
Caption: Click here for additional data file

Genes (1097): TAC1, WNT6, PTGS2, OLIG1, L1CAM, SVOP, SLC39A12, TNFRSF17, GSTA2, TRIM29, PRR18, DCPH1, S100A8, DEGS2, C6orf15, BMPR1B, TMEM158, PTPRT, ALKAL2, FCRLB, ZNF560, SMOC1, MYBL2, FDCSP, AKR7A3, TNIP3, POU6F2, LCN2, IVL, ABCA13, LEP, MLIP, SEZ6L, SOX6, SPINK4, KLK6, RUNX3, KRT1, CWH43, RPRM, MAL, SPAAR, SIGLEC12, DCX, TMEM26, TMCC2, FGFBP1, SERPINA5, NOVA1, PCP4, SLITRK6, VTN, REPS2, GHRH, HORMAD1, SLC15A1, SBSN, RAB6C, DES, CR2, AGR3, S100B, SAA1, SLC28A1, CD177, MGAM2, NKX2-5, CLDN10, AGTR1, CLEC4C, DMRTA2, RGS22, SLC6A4, GFY, RDH10, IL32, CFAP61, STAC2, PNMA6A, ZIC1, SAA4, GJB3, PARD6B, CCL18, IGF2BP2, AICDA, FABP5, TF, DLK1, KLHL34, FMO3, DUSP9, H2BC3, SLIT1, STPG4, FAM107A, ZNF695, CCDC170, GP2, ECEL1, TRIML2, MPZ, RTBDN, XKR7, ETV3L, PCSK1N, SLC22A31, SRARP, CNNM1, PRSS3, KLK5, SOWAHA, TMEM150C, KLK11, SLC4A11, ULBP3, KCNS1, GLIPR2, IGDCC3, PNMA3, PNLDC1, SOSTDC1, CHGA, ATOH7, G6PC2, INSYN2A, FABP7, KIF19, CLEC4D, DPF3, PTX3, KCNC1, VSNL1, USH1C, MAG, VSTM5, TEX19, ESYT3, TTLL2, COL26A1, BARX1, GRM4, PDZRN4, DSC3, RGR, NTSR1, KRT75, CCL7, GDF9, MYPN, GABRP, CYP4F8, CGA, ORM1, FAM234B, APLP1, SNAP25, CD79B, RSPO2, FOXL2NB, PEBP4, DDN, ACSL6, OGDHL, TUBB4A, RARRES1, CALB2, LEFTY2, AFP, SERPINB10, POU3F2, CXCL11, ALB, NDP, C1QL2, CXCL3, KIRREL2, RAET1L, NKX1-2, NOTUM, VNN1, CLIC6, TREML2, TRIM71, ARHGAP40, SPSB4, CRABP1, CCDC175, C1orf105, HRH3, LAIR2, CCDC196, KCNK5, INA, SERPINA6, IGSF23, CCL17, KRT86, NCAN, SMIM32, AQP5, KLK10, MS4A1, ELFN2, TNNI2, RHEX, GJB4, NPBWR1, TTC24, FERMT1, C1QL4, FRMPD2, RASD2, SLC7A2, EN1, TLCD3B, BLACAT1, B3GNT3, TMIGD2, PCDH8, GH1, CAPN8, LCT, ANTXRL, OPRK1, FAM171A1, DNER, PLEKHD1, CRLF1, SLC39A6, FRMPD4, IGFALS, FIMP1, UTS2, FCRL4, ASCL1, ACE2, GBP5, SIM1, TBR1, PRSS33, AMER3, ZIC4, MMP12, PPM1E, NXPH1, IP6K3, COL6A5, LAG3, ASB15, TMEM132E, FPR2, LIPG, IGF1R, ACADSB, S100A2, MMP20, VSTM2A, EPHX3, CSTL1, HMGCS2, PRTN3, TMEM71, ERICH3, TMEFF1, RLBP1, STX19, SERPINB2, FGG, WNT10A, FOXL2, CNGA1, GABRQ, SLC1A2, NR2E1, ROPN1, COL11A2, CA12, ATRNL1, FGFBP2, UNC5D, CYP27C1, CCKBR, MFGE8, SYN1, GPR156, PSAT1, ZAP70, HTR3A, OCA2, GABRA3, ADTRP, B3GNT5, CCNE1, ODAM, PCOLCE2, DKK1, TMEM74, SCGB1D2, SOX8, NCMAP, OLAH, TMPRSS5, TRIM15, CBS, CCL19, PGLYRP4, ELF5, DACH1, LORICRIN, SYT5, ULBP2, ARL4AP5, OXER1, ZBTB8B, ROS1, IL1R2, PLA2G4A, FYB2, SOX11, AFF3, LGALS7B, ACTG2, CHRNB2, COL19A1, PDCD1, QRFPR, ANXA8, AGR2, TUBA3E, SPHKAP, TRPM8, ST8SIA1, MKRN3, CST9L, ESR1, KIR3DL1, LRP2, SYT1, HLA-DOB, ARHGAP36, IZUMO1R, GATA3, CST9, CDK5R2, PEX5L, HPX, DOK5, LY6D, GPR87, TEX15, CST4, RHCG, H4C3, CHRNA9, CR1L, ANKRD45, DCHS2, LRP8, BMP2, CSRP2, FSCN1, PLA2G2A, ACTL8, ZNF280B, NXNL2, CELF3, GALNT13, PTCHD1, KCNJ3, SPMAP2L, CXCR5, RFLNA, KRTDAP, KRT222, GJB6, FOXG1, FOXQ1, ERN2, TTC6, LINGO2, APOBEC3A, LTA, CDHR4, OTX1, GJB5, NTS, SCN7A, STK32B, ATP13A5, MINDY4B, TMC3, CLDN1, PGR, NDRG1, FCRL5, SLURP1, SLC16A6, LGI1, KRT72, ULBP1, GATA4, MYEOV, SMPX, MCCD1, PADI2, GLYATL2, NLRP7, GTSF1, HAS1, THSD4, DEFB1, CLVS2, GSTA1, KRT20, SYNPO2L, CDH7, MMP1, TMEM215, S1PR4, SLC26A9, FOXB1, HPDL, PI3, POU4F1, SH3GL3, XDH, SLC22A16, PLIN5, GHRHR, KCNK3, FAM81B, TRPA1, CBX2, SPAG6, TAGLN3, SSTR3, BCL2L14, GUCA1A, GABBR2, RSPO4, ABCC8, OXGR1, ROPN1B, CDCA7, LYPD6, PCP4L1, SYCP1, SLC6A15, GPRIN2, SEPTIN3, ARHGEF4, CPLX2, ZFP57, SERPINA11, SEZ6, EPS8L3, RIMS2, RFX6, KRT17, PPARGC1A, PPP1R14C, CD38, CXCL5, IGLL1, SAA2, BCAS1, OTOG, KRT6B, GFRA3, MYOG, SLC30A10, SORCS1, SIRPG, EXTL1, HAPLN3, CAGE1, CALML5, LOXL4, PDIA2, SNORC, ARL14, HMSD, CHI3L2, ATP4A, CNGB1, ARL9, SYT9, SHC4, B3GNT7, PCSK9, CD70, MKX, MAEL, CDH19, SMC1B, BBOX1, LOC102724971, LRP1B, NLRP5, TNFRSF13C, CDH3, POU5F1, PLA2G2D, SEC14L4, KRT6A, TFCP2L1, IGF2BP3, CLDN16, SCRG1, DSG1, CENPW, FNDC7, CHODL, CD1A, RP1, CAPN6, SLC6A2, ERICH5, KRT16, PDZK1IP1, CCL13, ANKRD30BL, RFX4, APCDD1L, RAB7B, TRH, NHLH2, LHFPL7, KIR2DL4, SGCG, ZFP42, KRT85, PHGDH, LIN7A, KCNQ2, KCND3, SLC1A6, S100A7A, RD3, GRIA1, BMAL2, CYP2C18, C12orf56, ATP12A, FAM135B, NPM2, STK33, COL9A1, FBN3, PTPRN2, GTSF1L, KRT83, CSF2, TRABD2A, DCDC1, TPRG1, CA6, MIA, ANK1, SYT8, TRIM72, SCUBE2, AWAT2, UMOD, KCNH6, COCH, SLC7A5, KIF1A, SACK1A, LDHB, UNC80, VPREB3, POTEH, MEIG1, GPR26, TBC1D9, TCL1A, IDO1, CCNA1, PNOC, KRT5, KRT37, SERPINB7, ACP7, CHST4, UNC13A, ACAN, CNR2, NRIP3, MARCO, IL17C, FSTL5, ADGRG2, SLC2A14, CRHR1, MCM10, CXCL10, MYT1, NPY2R, A2ML1, SCGN, LPO, CRIPTO, CD79A, SLC6A14, NAT16, NIPAL4, UCP1, GBP1, LRRN4, UGT2B15, S100A1, KRT81, LGR5, GABRA5, RETN, SRSF12, POTEJ, CDKN2A, TAFA4, EN2, NRTN, BRDT, SLC6A11, NWD1, S100A9, GPR25, SLITRK1, NBPF6, TPPP2, VGLL1, ORM2, FOXL1, CHRNA5, ATP2B3, TCP11, DLX5, ABAT, ADAMTS15, KRT79, TNNT2, ADGRF1, VWC2, IL12RB2, RGS20, VXN, ZP2, CRISP2, CD1B, RIMS4, MRPS30, C5orf46, LONRF2, RET, IRF4, KANK4, CAMKV, MAPT, STAC, CCL24, MUC2, BAIAP2L2, SPIB, ELOVL2, GLRA3, SLC6A17, APOBEC3B, SYT13, RNF222, ANKRD30B, ASIC2, DMBT1, TCEAL2, SHROOM1, KRT3, GRPR, ZDHHC22, NKG7, PLET1, VGF, FCER2, LTB, SERPINB5, PSMA8, AMTN, ANXA8L1, FUT3, TMEM213, CEACAM16, MT1H, SMCO3, NOL4, SCG3, CHST6, PKP1, NLRP8, OR2I1, BEND4, INSL6, COL2A1, MAPK4, ZBED2, LHX8, KCNG1, C4orf54, HDC, CD19, CPA2, CYP4A11, EDAR, CPA4, SLC7A4, PCSK1, CLSTN2, MGAM, SIX3, LIPK, ZIC5, FOSL1, NBPF4, GNG4, KLHDC7B, TMPRSS12, FAM131C, STC2, CPB1, PCARE, GPR12, GSTP1, SLC25A48, MSLN, KRT23, SFRP1, ANKLE1, CRYBA2, TDRD12, COL9A3, IL31RA, PYY, TMEM200C, WIF1, GJB7, UPK1B, CCK, KLHDC7A, CST5, S100G, FSIP1, RETREG1, DSG3, KLK3, CDC20B, PGPEP1L, TGM1, HRCT1, ALX3, CEACAM5, NSG2, TMEM82, PHF24, UGT2B7, ELOA2, ACTL6B, PPP1R1B, ARSF, FOXC2, KCNH2, TFF1, SUSD3, KIF12, CLDN6, S100A7, PROK2, HTR6, KCNE4, KCNH1, ERBB4, C4orf51, POU2AF1, TUNAR, ART3, MOGAT1, SLC9C2, CHST2, FCRLA, CNTN5, DCD, SPPL2C, XIRP1, NPFFR1, SLC4A10, CACNA1B, COMMD3-BMI1, UGT8, KRT4, MATN4, NAT1, PLA2G4E, CLEC6A, CNTNAP3, SULT1E1, EGFR, CXCL1, SPINK5, AZU1, GZMB, GRIA2, MS4A8, CHI3L1, CASP14, SYCE1L, POPDC3, OLFM4, ATP6V1C2, NPY1R, DLX6, KCNC2, BRINP2, TAFA3, HOXD11, SLC16A10, LBP, MUCL1, TRPV6, RUFY4, ADGRD2, ISL2, EPHA7, IFNL1, FOLR1, IL22RA2, SCGB3A2, PRSS12, CD3D, SLC34A2, CMTM5, DNAJC12, SLC8A2, IGLL5, PADI3, SPATA46, HKDC1, SCRT1, NELL1, TNFRSF13B, LHX2, ACOD1, POLR2F, KCNQ4, ELAVL3, KCNB2, MDGA2, TGM5, CYP2F1, BANK1, TMEM171, HEPHL1, CACNA2D2, FUT7, SLC5A7, BPI, MUC16, DEFB132, FSD1, SNTN, CLCN4, RGMA, SCN1A, NT5DC4, UGT2B4, KLK7, TAT, POTEI, IL34, ALX1, TMEM151A, ICAM5, SLC22A10, PXDNL, PRAME, NANOGP8, CCL20, DMRT1, SLC14A2, ADGB, PGLYRP2, KRT6C, NRSN1, ANKRD34B, HEPACAM2, CHRM3, KLK8, PAX1, NIBAN3, UBASH3B, RBM24, POMC, SCEL, DPYSL5, CXCL8, GABRG3, FOXI3, CSMD3, GCNT3, LAMP3, KCNN4, TBX4, KCNE5, FCAMR, MPPED1, AKR1B15, ATP1A3, CLEC4E, FZD9, C4BPA, SLC30A3, BEX1, BNC1, TMEM178B, GPR55, TRPM6, PI15, LGALS9B, CENPA, SLC9C1, CYP2B6, COL22A1, WNK4, CDHR1, GABRE, TLX1, MELTF, ARPP21, KBTBD12, VSX2, OGN, UBD, DDC, EPHB1, IFNG, IL36G, GNLY, ANKRD1, GAL, FOXC1, SPATA4, ADAM29, ANKRD18B, HS3ST4, KRT9, BLK, CTLA4, ATP2B2, DLL3, PHF21B, C14orf180, STH, HOXA11, TMEM145, WFDC13, DAZL, ATP1A2, CDHR3, IRX1, GRIN2B, LRTM2, STEAP1B, BCL2A1, PHGR1, PTH2R, SUN3, SLCO5A1, VWC2L, SLC2A12, WNT7A, EMILIN3, NCCRP1, FCRL3, NDST4, PRMT8, FTCD, CHGB, SLC30A8, KRT14, HRK, PRAC2, AIM2, CA9, HUS1B, GDF5, SLPI, FADS6, BCL11A, SLC38A3, FCRL2, SCGB2A1, IDO2, OOEP, CALCB, KRTAP2-3, C11orf91, MOG, RNF182, CBLN2, CHRDL2, PGBD5, CACNG6, FAM9C, PROM1, IL4I1, PRSS1, RASAL1, FOLR3, FGF16, IL36RN, NKAIN1, LMO1, SLCO1A2, INSM1, CLCA2, CTSV, SYP, PLCH1, EPHB6, SAA2-SAA4, PRKAG3, ITPRID1, CLRN1, KRT77, RUNDC3A, GFRA1, PAX5, PCDH11X, CYP2A6, IL2RA, MMP7, CELF4, HOXD13, RCOR2, CXCL6, SOD3, GLRA2, SCN2B, LEMD1, PTGFR, TTYH1, CA10, DIPK1C, SRRM4, PCDH19, IRX6, ADCY1, NEK10, CLEC2L, S100A3, ROBO2, CD7, EPGN, SLC27A2, NR2E3, TMSB15A, UCHL1, GSDMC, PTPRZ1, NRXN1, MALRD1, RASGEF1C, PPBP, RBM46, MAP7D2, GPR158, H2AC12, IGSF1, C10orf90, CATSPERQ, CRYAB, TPSG1, TMEM72, ANKRD30A, FGF10, HSD17B2, FAM3D, NTSR2, CSAG1, GBX2, PSORS1C2, PVALB, FGB, TFF3, TRPV3, EGFL6, PDZK1, CYP2A7, DUOXA1, FCRL1, F7
Column: Table1.XLSX-diff_exp_genes-union
Caption: Click here for additional data file

Genes (25): ACTL8, TBR1, TNNI2, SYT8, CGA, SPATA46, FOXQ1, LRP1B, SNORC, SPPL2C, FABP7, UPK1B, MINDY4B, S100B, CWH43, KCNK3, LPO, L1CAM, TFF1, CDHR4, MALRD1, SMIM32, FYB2, GABRQ, MIA
Column: Table1.XLSX-lasso_select_genes-lasso_select_genes
Caption: Click here for additional data file

Paper: PMC9630632 (part 2 of 2)
